Source: Rummagene, which extracts columns of genes from supplementary tables. Genes are given as human symbols even where the study used another organism, and not in the table's order.

Genes (9): EGFR, ERBB2, PIK3CA, PTEN, NRAS, ALK, BRAF, KRAS, MET
Column: 1861157.nxml--Gene_Symbol
Caption: our task, a false negative (missed trial) is much worse than a false positive. **Table 1**  Performance evaluation of the adapted disambiguator from gene perspectiveBRAFERBB2ALKKRASPIK3CANRASPTENEGFRMET

Paper: PMC4333699
